Paper: PMC6607378
Gene lists read by software from the paper's tables and supplementary files (Rummagene). Names were converted to human gene symbols, whatever the organism studied; row order is not kept.

Column: ol-18-02-1597.nxml--Gene
Caption: 2Ac. To further reduce the number of genes for the RF models, 11 genes (**Table II**)  Genes selected by Random Forest feature selection that may contribute to the prognosis of endometrial adenocarcinomaLDLRAD2DHCR24EFCAB6ESRP1APOL2DERL1MED8PGAP3ELAVL4TMEM27ATF7IP2
Genes (11): APOL2 ATF7IP2 CLTRN DERL1 DHCR24 EFCAB6 ELAVL4 ESRP1 LDLRAD2 MED8 PGAP3
